Gene lists read by software from the paper's tables and supplementary files (Rummagene). Names were converted to human gene symbols, whatever the organism studied; row order is not kept.

Genes (18): ALG13, APBA3, ARHGAP35, ARPC4, CKAP5, CKS2, HIF3A, IHH, KRT27, MLC1, MSR1, OLIG2, PDAP1, REPS1, RPL21, SERP1, SSR3, TSSK2
Column: gks615.nxml--New_member_genes
Caption: incomplete and inaccurate, and there are many missing member genes in the disease-related pathways. **Table 6**  New member genes of KEGG disease pathwaysKCNJ2CTLA4 (96)RAMP2NEDD8 (100)SLC6A1CHMLMBTPS1NDFIP2OPCMLAP1B1ANGSSBWNT7ASIM2EXOC3CHEK2SETD8MALLNUP98GAS1PDAP1ATF4 (123)SPRY2 (125)NFATC1MAP6PNRC1

Genes (19): AJUBA, AMFR, BCKDK, BRI3, CHD6, DHH, EFHC1, EN2, ETHE1, GRM7, IQCN, MTTP, OS9, REPS2, SEC63, SNX5, SPTBN4, TMOD2, TRIM22
Column: gks615.nxml--Unnamed_2

Genes (22): AGXT, ARFIP2, BAZ2B, CLCN5, EGLN2, FBH1, HBA1, HS1BP3, IFT20, LAMA2, MAP6, NF1, PCSK1, PHEX, PLCD1, PTPRT, PTX3, RHBDF1, RNF14, TBC1D8, UNC5A, ZIC1
Column: gks615.nxml--Unnamed_3

Genes (18): ABCC9, APBA1, APOB, CGN, ECM1, EFNA2, ING4, KLF3, PAWR, PICALM, PMS2, PNRC1, RPS18, RPS21, SNX19, TNFRSF19, TRIM25, ZIC2
Column: gks615.nxml--Unnamed_4

Genes (24): AATF, ARFIP1, ART1, BMAL2, CCNB1IP1, CD74, CDCA8, CRIPTO, DUSP1, EIF2AK3, EXOC1, KAT6A, LDHA, MTMR2, PCSK2, PLA2G7, PORCN, PPP4C, RNASEL, RPS10, SCN8A, SEMG1, THAP12, TOMM34
Column: gks615.nxml--Unnamed_5

Genes (22): ABL2, ACKR1, BRD2, CAMSAP3, CSN1S1, EBNA1BP2, FH, GAN, GATA5, HRG, IFI16, KEAP1, MAPK4, NET1, PIP5K1A, PQBP1, RAD51AP1, ROR2, SFRP1, SIM1, TNFRSF4, TNXB
Column: gks615.nxml--Unnamed_6

Genes (26): ADAM23, ADD2, ASB8, C1R, CAMK2A, CNN1, ENSA, FLAD1, FMOD, G6PC1, GATA6, HOXB2, LAPTM4A, LILRB2, MSH2, NECAP1, NKD2, NR1H3, PMS1, RAD54L, ROR2, RPS2, SYNPO, TAF9B, TMCC2, TNFRSF12A
Column: gks615.nxml--Unnamed_7

Genes (24): ARF1, BEX3, CNKSR1, CRYBB1, DPP6, EFEMP1, ELAC2, FKBP2, FRMPD4, GAST, LRRC41, MAPK8IP2, MAZ, MYO10, NOX4, PNRC2, RAB37, RAI2, RALGPS1, RECK, SH3D19, STUB1, TMOD1, TRAM1
Column: gks615.nxml--Unnamed_8

Genes (24): ACTR2, ASGR1, CASR, CBFA2T3, CPSF6, ELF2, ETHE1, EXOC5, GPC3, H2AC25, KHSRP, KPNA4, LRRC23, LTBR, MAD1L1, MOG, OTX2, PFKM, S100A2, SENP6, SH2D3C, TFDP2, TFEB, WNT5A
Column: gks615.nxml--Unnamed_9

Genes (22): ANG, AP1B1, CHEK2, CHML, EXOC3, GAS1, KCNJ2, KMT5A, MALL, MAP6, MBTPS1, NDFIP2, NFATC1, NUP98, OPCML, PDAP1, PNRC1, RAMP2, SIM2, SLC6A1, SSB, WNT7A
Column: gks615.nxml--Unnamed_10

Paper: PMC3479160
